Paper: PMC11845221
Gene lists read by software from the paper's tables and supplementary files (Rummagene). Names were converted to human gene symbols, whatever the organism studied; row order is not kept.

Column: NIHMS2040570-supplement-Suppl_Material.docx-0-Unnamed_0
Genes (21): ATP5F1E, BIRC5, CAPRIN2, CASP5, CD38, GDF5, JUN, MAGOH, MEF2C, MT1F, MT1G, MT1X, NDUFB1, NDUFB2, NDUFC1, NR1I2, NRAS, SAA1, SERPINB9, UNC5B, UQCR10
